Paper: PMC9678953
Gene lists read by software from the paper's tables and supplementary files (Rummagene). Names were converted to human gene symbols, whatever the organism studied; row order is not kept.

Column: 41598_2022_24568_MOESM6_ESM.xlsx-Supplementary_Table_S5-Supplementary_Table_S5_miRNA_Target_Genes_for_Gene_Ontology_Analysis
Caption: The gene targets from each of these miRNA categories are listed in supplementary Table **S5**  Supplementary Information 6
Genes (120): TXNL4A TBX1 LIN28B MAN2A1 HMGA2 CTDNEP1 IGDCC3 CACNB2 ACTMAP CEBPA ARID3B ST8SIA5 SRSF7 VWC2L TMF1 ZNF99 HIPK3 GDPD5 PLEKHB2 CREB3L4 RFXANK NPL BTG2 USP44 RNF13 THRSP ASNSD1 TMEM161B BDNF GLRA1 FNIP1 TMEM70 MORN4 LSM6 DDIT4 TEX30 CLIC4 IL12A KRIT1 CHIC1 RHOXF2 DCAF6 NABP1 B3GALT2 C11orf96 NICN1 EID3 PSMC6 SACK1F FAM187A PAQR9 RSAD2 SWSAP1 RFXAP SCAPER ADGRG2 CCDC167 KLF15 LGALS3BP CCL1 ERG ZNF233 CWH43 TFAP2C RAB23 LONRF1 ZNF367 HNRNPA0 H2AZ2 CPNE2 ELOVL7 DPY30 SMAD2 NDUFB3 MASP1 PIEZO1 SLC30A6 BRWD1 CD69 TFRC PRKRA HOXA3 NEUROD1 PMEPA1 HSDL2 ZBTB18 FGF10 FIGN KBTBD8 SOBP TRIM71 SAMD4A ARSJ RNF186 NLRC5 QKI ALDOA ARL15 CRYBG2 FAM222B RNF11 NR6A1 PLEKHA1 FASLG FBXW7 CRLF3 FGF4 SLC6A19 PAFAH1B2 ZMYND11 DRAM2 GCNT1 PTHLH SLC52A2 HOXB2 CTDSPL2 BCAP31 TNFRSF1B NDRG2 BAK1
